Gene lists read by software from the paper's tables and supplementary files (Rummagene). Names were converted to human gene symbols, whatever the organism studied; row order is not kept.

Genes (7): AIFM2, BCL2, CXCL8, IL6, MDM2, OGG1, RPL41
Column: v1.xml-Table_3-Gene

Paper: PMC13516452
